Paper: PMC2837289
Source: Rummagene, which extracts columns of genes from supplementary tables. Genes are given as human symbols even where the study used another organism, and not in the table's order.

Column: 1897-4287-4-2-75.nxml--Genes_methylated
Caption: that global hypomethylation plays a crucial role in causing genomic instability in colorectal carcinogenesis [**1**]  Genes frequently found methylated in bowel, endometrial, urothelial and breast tumoursMLH1p14p16APCMGMTRASSF1ACDH1E-Cadherin (CDH1)GSTP1BRCA1COX2HIC1
Genes (9): CDH1 GSTP1 MT-CO2 APC HIC1 BRCA1 MGMT MLH1 RASSF1
